Paper: PMC5739663
Gene lists read by software from the paper's tables and supplementary files (Rummagene). Names were converted to human gene symbols, whatever the organism studied; row order is not kept.

Column: oncotarget-08-105606.nxml--Genes
Caption: Quantitative real-time RT-qPCR was conducted for **1**  Sequences of primer pairs used for RT-qPCRSNCAPINK1ParkinDJ-1LRRK2MUL1TRIM24UCHL1USP30β-actin
Genes (8): MUL1, LRRK2, USP30, TRIM24, SNCA, PARK7, UCHL1, PINK1
